Source: Rummagene, which extracts columns of genes from supplementary tables. Genes are given as human symbols even where the study used another organism, and not in the table's order.

Genes (25): ACTB, AKT1, BAD, BAX, BCL2, BCL2L11, CASP8, CASP9, CREB1, CTNNB1, CYCS, GSK3B, KLF4, MAPK10, MAPK11, MAPK13, MAPK14, MYC, POU5F1, PRKACA, SIRT1, SOX2, STAT1, TP53, TUBB3
Column: APS2018-3632159.nxml--Cluster
Caption: 3. Three dense PPI were made and detail of each cluster is given in **Table 3**  Cluster details of MCODE protein-protein interaction and pathways1CASP9BAXTP53BADGSK3BPOU5F1MAPK14CREB1SOX2KLF42PRKACAMAPK10STAT1ACTBBCL2L11SIRT1TUBB3MYC3CASP8AKT1BCL2CYCSMAPK11MAPK13CTNNB1

Paper: PMC6288580
